Gene lists read by software from the paper's tables and supplementary files (Rummagene). Names were converted to human gene symbols, whatever the organism studied; row order is not kept.

Genes (7): KRT1 KRT10 KRT3 KRT4 KRT5 KRT7 KRT9
Column: bmjresp-12-1.nxml-Table_2-Participants

Paper: PMC12625847
